Paper: PMC9553551
Gene lists read by software from the paper's tables and supplementary files (Rummagene). Names were converted to human gene symbols, whatever the organism studied; row order is not kept.

Column: DM2022-8925637.nxml--Node
Caption: than-5 kcal·mol-1. The binding energy was, respectively, − 8.5, − 7.6, and − 7.0 kcal·mol−1(**Table 5**)  Molecular docking of XCHD main compounds and HF key targetsPTGS2KaempferolBeta-sitosterolHSP90AA1PTGS1
Genes (22): ESR1, VEGFA, CCL2, STAT3, MYC, TNF, CASP3, IL10, HIF1A, EGFR, PTGS2, IL6, IL1B, CXCL8, CTNNB1, JUN, PPARG, AKT1, EGF, FN1, TP53, MMP9

Column: DM2022-8925637.nxml--The_target
Genes (10): PTGS1, DPP4, PPARG, ESR1, AR, PRSS1, HSP90AA1, NOS2, ADRB2, PTGS2
